Paper: PMC12821708
Gene lists read by software from the paper's tables and supplementary files (Rummagene). Names were converted to human gene symbols, whatever the organism studied; row order is not kept.

Column: pathophysiology-33-00008.nxml-Table_1-Channel_Transporter
Genes (25): ABCC5 AQP5 AQP9 CACNA1G CACNA1H CACNA1I CLIC1 CLIC2 CLIC5 ITPR3 KCNH1 KCNN4 KCNQ1 P2RX3 SCN2A SLC8A1 SLC9A1 TRPC1 TRPC6 TRPM7 TRPM8 TRPV1 TRPV2 TRPV4 VDAC1

Column: pathophysiology-33-00008.nxml-Table_2-Ion_Channel
Genes (11): KCNB1 KCNH2 KCNQ1 SCN2A TRPA1 TRPM8 TRPV1 TRPV2 TRPV3 TRPV4 VDAC1
